Paper: PMC8595287
Source: Rummagene, which extracts columns of genes from supplementary tables. Genes are given as human symbols even where the study used another organism, and not in the table's order.

Column: Table_2.xlsx-S4-Unnamed_5; Table_4.xlsx-S2-Unnamed_5; Table_1.xlsx-S3-Unnamed_5; Table_3.xlsx-S1-Unnamed_5
Caption: Click here for additional data file
Genes (1413): TYMP LASP1 NASP ASNS MYL6 HADHB GATAD2B RBBP4 DYNC1LI1 COPE NUDT2 EMD TPM3 RPS4X CD99 IPO11 TXNDC12 RANGAP1 PSMD6 CTSC RPS17 UAP1 HNRNPUL2 NOL7 AIMP1 NIT2 DIAPH1 GMPS NCAPD2 ARHGAP1 C1QBP NOP58 RPS27A COX6B1 NNT GFPT1 SF3A3 CHLSN CUL4B RPL7 HNRNPD HSPA1B HNRNPA1 NUMA1 BLVRB DARS1 PRPF19 FERMT2 DDX3X RAB8A JUP LRRC59 GNL3 DAG1 ADSL UBA1 CAPN2 BMS1 NUP210 PPIF RPN2 SMC2 MOV10 SH3GL1 TIMM50 PSAP ACSL3 RAB6A CYFIP1 MAPRE1 RPS26 ALDH3A2 TUBB3 CTPS1 GNB1 ACTN4 RPL32 RPL28 SPTAN1 DDX23 UGDH AP2A1 HSPE1 PALLD TRAP1 PSMA2 EIF3L RPS23 APEX1 GFUS TCEA1 RPS10 PGRMC1 RPS16 ANXA1 PACSIN2 MCM6 ADAR YY1 MIF PSMA3 PAPSS1 IMMT DTYMK SNRPD2 CAPZB RFC2 EEF1B2 PES1 DUT MYBBP1A HSP90B1 HAT1 UQCRFS1 TMPO RPL10 VCP NRDC TJP1 FSCN1 HNRNPR HCCS ALDH18A1 YTHDF2 SDHA DDX46 EIF4A3 FKBP4 RUVBL1 NUCB1 RPL38 ADRM1 NAPA NMT1 IFI44 TPD52L2 RRM1 NACA SEC24C TMEM33 DDAH1 PRKAR2A FABP5 CHMP5 CTNND1 DDB1 RPS8 ALDH1B1 NIFK NPEPPS NIF3L1 GSR RAD21 DRG1 LARS1 SRSF10 EEF1D ETFB GPS1 ARL6IP5 RPLP2 VASP PHB2 EHD2 STUB1 IMPDH1 LGALS1 ERP29 KARS1 RCC1 EWSR1 SAFB MTHFD1 HARS1 SSR4 ACACA OTUB1 PHB1 BAG3 NIBAN2 LDHB TRIM28 CHORDC1 PHPT1 PSMB8 LYPLA1 BAX RPRD1B APEH PRPF8 UGGT1 RPS21 IARS2 CHMP4A DYNC1H1 RAD23A RBX1 CORO1B PSME1 NDUFS6 GNB2 TRA2B NONO LDHA PEBP1 G3BP2 PLOD2 HNRNPH2 FLII IFIT1 BRIX1 CAPZA2 PSMD4 MACROH2A1 APMAP DDX42 ITGAV PLEC PFDN5 ALDH9A1 P4HB TUFM BIN1 EXOSC7 RPL7A RPL17 HSPA9 ARPC1B NAP1L1 CYB5R3 GLRX3 ACADVL HADH ARPC4 TXNL1 GART SET PYM1 CCT5 NAA10 SLTM LIMCH1 ELOB EIF3J FEN1 RSL1D1 LUC7L3 COPG1 NQO1 LAMP2 TM9SF2 VPS35 COPS4 SUPT16H HLA-B CAPRIN1 NDUFA8 PIR RARS1 PSMB1 AP1G1 APP SNRPA PLBD2 MSH2 YWHAZ ACOT9 EIF3I NSUN2 DNAJA2 HPCAL1 RAVER1 NSF EXOSC4 COA7 CKAP4 RPL37A SRP14 ECPAS TUBB8 BANF1 PSPH CCT8 NUP37 FKBP9 LGALS3 SBDS MRTO4 S100A4 TALDO1 RNH1 STAT3 ISG15 TCOF1 ACTR1A SON ETF1 SUB1 ROCK2 MCM3 GSTP1 SF1 HSPBP1 PGLS CAST IGF2BP1 HSP90AB1 RPL13A TCP1 CNPY2 PDLIM5 SRRT MAP1B KLC1 CD59 RPL6 HTRA1 COPS2 SOD1 MARCKSL1 EPB41L2 SRP9 TOP1 RRBP1 EIF2S3 DDX39A PSMD5 PTBP1 SERPINB5 SRP68 UBE2L6 TPP2 MAGED2 PNPT1 KIF4A KPNB1 PEPD GALNT2 COLGALT1 MTCH2 PCID2 PAPSS2 KPNA6 HYPK ILF3 SMC4 STK24 CALD1 CRIP2 B2M CLTC SNRPF PSMC2 MYL9 MYO1C HSPA5 AHNAK COPS3 S100A13 ANKFY1 ZYX ETFA PSMB4 ZNF207 MTA2 PLA2G4A SNRPA1 PFAS GLO1 POLE3 HMGB2 LONP1 SMARCA5 ACAT1 TAGLN HMGA1 RPL24 RPL10A CBR1 ACTC1 RBM25 HSPD1 HNRNPAB SSBP1 SRPRB TPT1 MRPS22 SEC61A1 NME1 GOT2 TRMT1 EIF5 RPA3 COX4I1 IPO4 DSTN THOP1 MDH1 SRI RAB5C SFXN1 METAP2 FXR1 TOR1AIP1 SNU13 DCTPP1 S100A10 CDK6 KANK2 IPO9 YWHAG COL3A1 IGF2BP3 RPL30 EBP QDPR FKBP2 EIF3F SNRNP70 FLNB OGDH CPT1A PGM1 SEC13 DYNC1I2 ABHD14B HMGN5 RFC3 RPL12 FAF2 FH ATIC RBM39 PWP1 U2AF2 EIF1AX CS RPA2 PRPS1 TYMS MANF YBX3 EEF1G EDF1 SMS IFIT5 EIF2A GPI CTTN TOMM70 PRDX6 ANP32B MYL12A ARF4 DFFA FARSA DNM1L PYGL BAG6 TOR1AIP2 SUMO1 PSME3 CSRP1 DDX18 PDCD6IP HNRNPK SDF4 UBE2K RPL27A TTC1 RNPS1 NARS1 NLN PAIP1 EEF1A1 SRRM2 RCN1 PCBP2 DDX1 STOML2 RSU1 DDX5 EZR ANXA5 SLIRP NUDT5 OCIAD1 PSMC5 BCCIP ACO1 GRHPR GRSF1 RPL15 OXSR1 YWHAE PITPNB P3H1 TMED10 ATP5PB ACTL6A ACAT2 SCP2 DDX39B UBAP2L LMNB2 COL12A1 PSMB3 FBL PPP1CB PSMB2 PRRC2C LAP3 GRPEL1 CCN1 MRPL44 TSNAX PSMD1 GAPDH WBP11 EIF3D IDH1 SLC3A2 PSMD14 UBE2M NUP205 SRSF2 IQGAP1 IFI35 PODXL MTHFD2 TBCB ARPC2 TAGLN2 CD55 PTPA SF3A2 ESYT1 CACYBP CYC1 EIF3C SOD2 G6PD COX17 VBP1 AK4 GLUD1 RPL9 USP9X CTSD HP1BP3 PSMB7 KTN1 GTPBP4 TAF15 GTF2I SF3B2 ENOPH1 PDIA4 PGK1 AARS1 TRIO TMOD3 KHSRP CDK4 PDCD4 AIMP2 NUP107 MVP RPS2 CAPNS1 VAT1 USP5 PRMT1 RBMX DHX15 OXCT1 AK1 SLC16A1 RPS13 TIMM44 RPL13 APIP CTNNB1 DLD RTRAF RTCB SLC25A11 PSMA7 OAT HMGB3 SHMT2 MX1 RAE1 PNP HNRNPA0 SARNP FARSB RPS24 NUCLEOLIN HSP90AA1 BAG2 ESD CTNNA1 EIF4A1 THBS1 NUP93 PARK7 HSD17B10 EIF4E MYH10 DKC1 TRIP6 PACSIN3 AKR1C2 PPP2R1A GORASP2 MCM4 POFUT1 RAN CKB CSDE1 RBM26 UBA2 CSE1L ALDH7A1 ACP1 PWP2 SART1 PPA2 CDV3 CALU BZW1 KYNU PDHA1 ELOC ECHS1 PSMD7 PPIL1 MSH6 ZNF622 SEPHS1 RPL34 RPN1 CMBL LIMS1 BOLA2 TXN ATXN10 GRB2 CPNE1 PMM2 PSMD2 COPZ1 NUP50 PPP1R2 NHERF1 GPD2 RPL27 L1CAM PRPF6 HSD17B4 PPP3CA DNAJC8 ABCE1 MYO1B LGALS3BP UBE2L3 CNDP2 HNRNPA3 ENSA MAT2A ACBD3 LRRC47 ANXA6 GPC1 PSMC6 GCN1 BST2 CUTA SERPINB6 NAT10 OGT PSMA5 ATP2A2 BUB3 SRPK1 RHOA HNRNPA2B1 ACTR3 WARS1 COASY PRKCSH UBA52 HPRT1 NUP188 CANX TNPO1 TGM2 PSMC1 RPSA RPL23A CORO1C PTGES3 TMX1 LARP4 XRCC5 TPM4 RPL31 OGFR ZRANB2 ACAA2 GBP1 IARS1 SGTA TXNDC5 DNAJA1 CUL4A PNN UBFD1 PDCD5 PYCR2 EIF3A IPO5 RIGI GSPT1 NDUFAB1 MRPL12 CDC42 BSG AASDHPPT ATP5F1B SND1 RRP12 PLOD1 SRM RPS14 SEC31A DDOST IMPDH2 TUBB6 COMT TOMM22 CSNK2B HNRNPF TARDBP NPM1 RBBP7 UBQLN1 FKBP1A TFRC ENO1 PAICS EIF4H RPL14 EIF3H ERP44 GAPVD1 VCL LMNB1 NME2 KPNA3 AHSA1 VDAC2 SNRPN LMAN2 ME1 UBXN1 WDR36 PARP1 STMN1 AHCY MESD AKR1C3 FTH1 LRPPRC RPLP0 TES UHRF1 PPID USP7 TSN PSMD3 PSMD12 HDAC1 HNRNPU TKT SRRM1 ZC3HAV1 P4HA1 CFL1 DDX6 FDPS STOM UROD ARPC5 CLINT1 STIP1 EPPK1 CCT2 PCMT1 ATP5IF1 PAFAH1B3 MTHFD1L SUGT1 DNMT1 EIF3E PRKAR1A THRAP3 HNRNPL SF3B1 MTPN NAXE HSPB1 NNMT HDAC2 NOP56 ATAD3A H1-5 PLIN3 FHL2 TUBA1C SUCLG2 TWF1 RPL23 HNRNPH3 SNRPD1 GLG1 VPS29 CLIC4 ERO1A NDRG1 PSAT1 PGD MAP2K2 TTLL12 EIF4B PTGR1 PABPC1 PREP MTREX LAMC1 CBX3 RPS19 BOP1 ECI1 PFN1 CFL2 RANBP1 GNAI2 HSPA4L DHX30 MYH9 DNAAF5 HDGF ATL3 ITPA MAP7 PPP5C ARPC3 HYOU1 PABPN1 PPIB DNAJB1 NOLC1 VDAC3 VAPB SNX3 CELF1 RACK1 ACLY PDCD6 PRDX3 CCAR2 RPL3 RO60 CAVIN1 S100A16 BLMH SSB RPL21 ATP5PO SF3A1 YBX1 PLS3 SNRNP40 STAT1 UQCRC1 ABCF1 UBAP2 LRRFIP1 SFPQ SRP72 CNP HEATR1 RCC2 USP14 THUMPD1 PDAP1 PAFAH1B1 NUP160 SEC23B POLR2H VDAC1 RPS3A YKT6 COTL1 CAP1 NUTF2 TWF2 PGRMC2 CCT4 ATP5MG ASPH DDT TBCA SAMM50 SLC16A3 DHFR PAWR TOMM40 PCNA ATP5PF AP2B1 RPS11 AK2 EBNA1BP2 PSMB6 RAC1 CAPG EIF5B OAS3 WDR77 AKR1A1 ATP5MF TRIP13 MATR3 SURF4 RPS18 MYOF ZNF326 HIBCH KRT18 RPL29 KCTD12 LUC7L2 HSPA4 YWHAB TXNDC17 ACTR2 SEC22B AKAP12 ACTN1 CBX5 IDE PPP1R12A SORD CCT7 NDUFA9 ARF1 SSRP1 PDE3A TLN1 CYCS ADSS2 PFDN6 SLC1A5 PA2G4 RAB7A EFTUD2 IPO7 FUS PFDN1 PTMS ATP5PD EIF3K ALYREF SNRPG TPD52 YARS1 RPS6 PPP6R3 RPL26 ANP32E FUBP1 CCDC124 PDXK NTMT1 EIF2AK2 RBM8A SERBP1 TMED7 NAMPT DHX9 PSMC3 MMS19 TMEM43 DNAJB11 RAB14 PLXNB2 HCFC1 TRIM16 SMOC1 RNPEP EIF4G2 SNX12 MARCKS CYRIB VIM CAPZA1 NAP1L4 CLIC1 LARP1 APOL2 ALPL EEF1E1 FXR2 PABPC4 ANXA7 DDX21 MYDGF NUP155 RPS15 LMAN1 CHCHD3 PCBP1 IK PPT1 PSIP1 BCLAF1 RAD23B PYCR1 CAD HINT1 GET3 LMNA GBE1 GRWD1 LANCL1 CCT3 COPB1 SAMHD1 TARS1 PSMD13 COPB2 RPS15A MCM5 PSMD8 SLC25A13 CPS1 TXNRD1 GANAB HM13 PPIH ZFR PHGDH RPS3 SAR1A MTAP SRSF3 RBM4 HNRNPM STT3B CHD4 H4C1 VARS1 NUP133 HNRNPH1 MAT2B PDIA3 UPF1 SLC7A11 BID PSMA1 ST13 ERH PLAA GOT1 CLTA POR RRM2 RDX CMPK1 UCHL3 NUP98 PEG10 KPNA2 COMMD9 SNRPC LAMP1 CHMP4B CIRBP HUWE1 EIF2S1 CNBP CIAPIN1 EFHD2 PRPF40A SYAP1 MDH2 MT-CO2 ERGIC1 HSDL2 UMPS TPI1 PMPCA BUD31 ACADM RPS12 PGAM5 CDC37 SNRPD3 TRA2A RPL22 DDX19A ACIN1 ALDOA MCAM SF3B3 DLST MRPS34 P4HA2 IGF2R P3H3 ACTB NUP85 RPS5 OAS2 BCAP31 PMPCB EEF2 FIS1 XPOT EIF2B3 CDK1 ADK GFM1 RPL8 PPIA BZW2 ENAH PRMT5 ABCF2 GSTO1 MIX23 DBI PDE4D DNAJC7 PARVA GSS FLNA CYB5B PPP1R14B PRDX2 DPYSL2 RPS7 SNX2 PRDX5 PFKP MCM2 RECQL MX2 EIF4G1 SUMO2 ATP6V1A RPL11 NUDT21 TUBA4A PLOD3 ILF2 RPS25 PPME1 HIBADH UBR4 AKR1B1 PTGES2 HNRNPC SLC2A1 LYAR RALY JPT1 RBM14 EHD1 PUF60 RPL18A CBS ANP32A RAB2A PSMB5 EIF3G PRDX4 PSMG1 VAPA CRIP1 HNRNPDL U2AF1 RBM3 PKM LTA4H IRF2BP2 SLC7A5 ANXA3 SUCLA2 CD44 EPRS1 DDX17 BTF3 NDUFS1 AGPS SLC25A3 EIF4G3 PPM1G CLUH ATP5F1C APRT ECE1 RANBP2 AIFM1 CHCHD2 RBM10 RPS9 PDLIM7 PRKDC RPL5 RAB1B LIMA1 XRCC6 SPTBN1 TPR VPS25 NSFL1C OLA1 RPL18 GEMIN5 MCM7 PSMD11 CDKN2A UGP2 BYSL H2AZ2 ARCN1 GOLIM4 SQSTM1 ATXN2L ANXA11 DBNL S100A6 LPP CAND1 PFDN2 ITGB1 PPP2R2A SRSF7 LRPAP1 SFN NAA50 TECR KHDRBS1 CNN2 EPHX1 ELAVL1 CCT6A SYNCRIP ILK PDIA6 SLC25A5 DEK CNN3 WDR1 RPL36 CAV1 SRSF9 GLS IFIT3 HSPH1 PAK2 G3BP1 RTN4 ANXA2 FASN STRAP PHF5A PSMD9 UBE2I MAP4 NAA15 UBE2N ADH5 PPP1CA MYG1 CPSF6 MRPS27 DBN1 SPART GALNT7 ATP1A1 EIF5A GTF2F1 DNAJB4 RPL35A DCTN2 MSN SSR1 ARHGDIA TUBB INF2 YWHAH PFKM PCNP HMGB1 RPL4 PHF6 UQCRC2 IFITM3 RAB10 DCTN1 RAB1A PRDX1 CUL3 NDUFS3 NUDC TFG FAM120A GNAI3 SRSF6 ANXA4 SAE1 PON2 HDLBP PSMC4 GDI2 EIF3B PGAM1 PSMA4 FUBP3 TOMM34 GSTM3 SERPINH1 GDI1 CRK CSRP2 LMO7 SF3B5 TIMM9 ARF5 CRYZ HSPA8 VPS26A RPL19 SMARCC1 NUP62 EMG1 ACO2 BASP1 HADHA PPA1 ATP6V1B2 SMU1 PSME2 ACTG1 CDC5L COPS6 NCBP1 RPA1 CRTAP CALR SH3BGRL EIF3M GLOD4 CSTB SMC1A SNRNP200 PSMA6 RUVBL2 RP2 HNRNPUL1 CARM1 COPA EIF6 PDLIM1 GCLM RPS20 DDX27 SMC3 XPO1 ATP5F1A HLA-C YWHAQ GOLGA2 DYNLL1 AAMP S100A11 PTMA KIF5B NPM3 FKBP10 TMED2 NOP2 SELENBP1 FKBP3 SKP1 EIF2S2 UBE4B WDR12 GNG12 PDHB SP100 HTATIP2 TRIM25 PC SRSF1 RPLP1 NDUFAF2 COL5A1
